Paper: PMC8921680
Gene lists read by software from the paper's tables and supplementary files (Rummagene). Names were converted to human gene symbols, whatever the organism studied; row order is not kept.

Column: fbioe-10-823619.nxml--Characteristics
Caption: marker genes in the primary cohort (n = 179). The results are shown in **Table 2**  Univariate and multivariate Cox analysis of the expression of nine genes for patients from primary cohort (n = 179)Hazard ratioABLIM1CKAP2CRCT1ERBB3EXPH5LYPD3PDZK1IP1SPRR2BTM9SF1
Genes (9): ABLIM1, CKAP2, CRCT1, ERBB3, EXPH5, LYPD3, PDZK1IP1, SPRR2B, TM9SF1
